Paper: PMC10293211 (part 2 of 5)
Source: Rummagene, which extracts columns of genes from supplementary tables. Genes are given as human symbols even where the study used another organism, and not in the table's order.

Column: 41598_2023_37606_MOESM7_ESM.xlsx-Turqoise-geneSymbol
Caption: Supplementary Information 7
Genes (1440): C19orf12, CHST6, PRRT1B, RAD51B, LHX3, UBE2O, S100A6, MCOLN1, SPTSSB, UTP14C, MAPK4, KRT73, C20orf144, ATRNL1, MMP17, MKRN1, ACP4, B3GALT9, CREB3L1, ZNF418, IRAK1, ADAMTSL5, TNK1, TTC22, CT55, BRD9, FXYD2, ATXN10, PRM2, CTAG2, TRIM39, C9orf78, B3GALNT1, SERF2, RPL3L, LYG2, TFDP1, YY1AP1, DYRK3, P3H3, CIMIP6, SRRD, RAPH1, SLFN12, STARD4, GCG, HGFAC, NYX, FAM131C, MTHFSD, FN3K, FKBP8, BEND2, GFRA1, MYL4, PKD1, CDH22, EMC7, PPOX, ODAD4, UBE2G2, UBE2Z, SPOCK2, MT3, BPIFB2, CCNP, NPRL3, PSMF1, NRG4, OTUD6A, MYRF, NRF1, TEX53, MCAT, GPR119, DNM1, PPARGC1A, AQP1, AIF1L, FBXL19, KCNH3, FHL1, PPAN, PCDH1, SP8, R3HDML, TBX10, MUL1, FBXO15, KCNJ18, PGA3, TBC1D22B, ESRP2, TUBB2A, RBM10, QRFP, TMEM59L, GHSR, NUP42, UBE2Q1, PDZK1IP1, TRNT1, HIF3A, C16orf46, ZAR1L, GBGT1, THADA, MUC3A, MAD2L2, ARHGAP33, C3orf38, FAXDC2, SLC22A17, PCDHB13, BHLHE23, USP12, DRC4, ACER1, SPACDR, ZDHHC20, VPS16, LGI3, MAML1, ARMC5, SOX3, SLC14A1, MON2, SNCB, PDZD11, WNK1, LMAN1L, OR10G4, DYTN, TH, PERM1, POLL, LCE1E, TMEM217, ALX4, LCN1, ADCY4, FAM178B, ELMOD3, MOCS3, ZIC1, GPRC5C, CCDC157, AGBL3, ZNF622, POLR1D, NEUROG3, VPS53, RPS6KC1, OR10A4, SP6, FGFR4, CD80, HRC, SMIM1, EPS8L3, SLC25A47, OLFML2A, TNKS2, OR2H1, ARHGAP40, HTATIP2, GUCD1, KLF8, CYP2B6, PRDX6, SELENBP1, E2F6, ZCCHC3, ADORA1, MED25, KCP, CARD10, MGA, AHSG, INPP5K, TRABD2B, DEGS2, LETM1, POLK, KCNK15, TANGO2, RIPOR1, EXOC3L2, TGM6, MICALL2, MIEF1, TRMT11, RHOA, OTUB1, EVX1, SEC14L4, AGBL1, ADGRD2, HBQ1, OR6K2, ADAMTS13, VWA1, ZNF813, CFAP74, C7, PRIMA1, SSX2, IL9R, PLA2G10, ZNF653, LBX1, CIMAP1A, CECR2, HDDC3, PBX1, XKR9, KHDC4, ADAM21, ZNF2, YPEL3, ZNF318, TNRC6A, CRHR2, ADM2, MRGPRF, STPG3, ANP32B, GALT, CELF6, FMO1, PC, DNAJC22, PRSS33, OR9A2, DRP2, NKX6-3, PLEKHJ1, MON1B, CHAT, ZSWIM3, SLC16A11, CTIF, NEURL1B, PTMS, RHAG, CD72, KRT1, OR1J4, DES, TMEM179, FBXO7, AP2A1, HSF4, ALDH3A1, SOX6, XKR7, ZFYVE27, CAPN5, TMEM63B, COA5, ALKBH5, CARD14, OR1S1, CEP97, HYAL4, TGFBR3L, DUSP5, AKT1S1, NAT14, MBNL3, AHDC1, NLGN4X, BAG6, RBFOX3, E2F2, DCUN1D1, TPP1, H2BC26, GDF5, DIPK2B, CDCP2, LGALS3, OR6M1, HMX2, TFAP2A, BAIAP2, CCDC80, ELP2, GOLGA1, OR4C3, LZTS2, WNK4, TLCD4, GNAO1, SLC22A31, PRPF38B, PRR5, SEC14L1, ZSCAN16, TMCC2, KLC3, AK1, CRABP1, CIMIP5, FNDC9, MAGEA6, CATSPERD, PNPLA2, NKAPL, WDR53, DPT, HR, TSACC, TM6SF2, USPL1, C1S, LCE1B, CDC34, EIF2AK1, NOC4L, SPHK1, GPR25, RASGRP2, PIGH, RAPSN, TCP11L2, OR2A25, FAAH, UBXN6, HDGFL1, TOLLIP, ZC3HAV1L, PCP4, PRKCZ, ZSCAN25, DMKN, KCNH5, SLC41A3, GABRP, FAF2, ALAS2, CAPN7, SMG8, NOX5, KRT31, PRR15, BRD3OS, ICAM4, DDX23, CEP104, COL27A1, CATSPERH, SMIM24, NAV3, MYEOV, NPC1L1, MTERF1, PIGT, SURF6, ZNF235, ALPG, LAMC2, HRH3, PSD, CNFN, TNS1, KLKB1, FBXO17, ZBTB3, CYGB, UBE2H, DOCK3, SLC9A4, HMGA2, ELFN1, OR51F1, WDCP, G3BP1, ABCD4, KBTBD4, RARA, MROH5, ASB13, CWC22, GDE1, KIF26B, CELF3, TTLL4, SCGB3A1, TM2D2, ZCCHC18, ANKRD13B, HSD17B14, SLC25A45, PRR3, PRR36, SPTA1, SCGB3A2, CCDC154, EMID1, CLDN19, TTI1, C19orf44, ALS2CL, CXCL12, AP4S1, BLVRB, PAK4, P2RX3, TEFM, TAF6L, OR10G3, SUSD4, WDTC1, NME4, YPEL4, ACKR1, NUTM2D, UBL4B, HES2, SERPING1, LCE1A, PHETA2, HCRT, SMIM29, RANBP1, RPP25, NOBOX, MAP1LC3B2, TSHB, PDE6D, BEST2, KEL, INSYN1, CD164L2, HOXA10, TTF1, NR5A2, GPR146, GYPA, MTHFD1L, POR, PATL2, NEGR1, RPS4X, TCERG1, IL17RE, APOL5, RFLNA, CNPPD1, BATF, BTBD2, AMOTL1, NT5C1A, ORC3, RETREG2, DOT1L, DCAF12, IFIT1B, TBL3, EPM2AIP1, DEFB124, BRSK2, MARK3, FAM180B, TUSC1, PAX4, SPG7, FDX2, SLC5A2, C9orf50, RGS12, ZNHIT2, EN2, ETFBKMT, SMR3A, AFG2B, BAK1, GFY, COX15, COL6A1, HMX1, PIGG, DUSP16, HMX3, HCN2, MPDU1, KLRG2, ZNF527, PRICKLE2, ADRB3, FAM186B, VWA7, POLR2H, NDST2, ZNF112, SEMA6C, CCL24, OR2A2, TMEM151B, RBMY1B, DUSP15, NATD1, LAMTOR2, EIF4G1, UNC50, PPY, SSBP3, ACOT12, ZNF397, RETNLB, TMEM184A, SNRNP48, HEBP1, TNRC18, KRTAP5-4, DPM3, MIMS2, RALGAPB, RAP1GAP, MUC8, ARHGEF16, GMPR, KRTAP3-3, JAG2, TMEM238, ZNF467, SLC9A6, ZNF771, PIP5KL1, ACSM5, CLOCK, ZAN, ATP1B2, FAM181A, HES6, KLF1, LRP3, GSX1, KCNQ3, SORBS1, DLGAP2, CCDC92B, WNT2B, SLC38A3, MTRF1, MDFIC2, ZNF585A, CYP2A13, LAMB1, ZNF320, KRT81, DPYS, MSANTD1, ACY3, GYPB, RBM18, HDIP1, PAX6, LGALS7, LGR6, DPM2, MRGPRG, SHANK1, ERBB2, GPC4, HEMGN, EMC3, KCNC3, WDR19, TSPAN11, MORN1, RTN4RL1, CRABP2, SLC22A10, ATG9B, TTYH1, LTB4R2, RNF222, GPR107, POU2F2, OR5V1, CCDC86, MYH14, MYOM3, SORBS3, TARDBP, HNRNPA2B1, MAFA, PSMD12, CDC42SE1, CASKIN1, GALNT17, ZFHX3, MUC6, KRT15, SPSB4, TIGD1, LRRC74B, PRDM13, LATS1, SUN5, ZNF839, ZNF284, PROSER3, HOXA5, NKX2-5, LY6G6D, FMNL3, TSPAN5, C20orf204, GPATCH3, ACP7, IQSEC3, MAG, KCNMB1, SRPK3, CLN8, HIGD2B, C21orf58, OR2M7, POLR1C, CACNG1, PRKRIP1, ERCC2, H1-7, ACBD4, KIF22, CISD3, ZNF385D, ANXA8, GLRX5, ARK2C, PIP5K1B, LHFPL5, OR51A7, TMEM240, GPIHBP1, SYNGR4, LBHD2, TMEM53, GNG13, RAC2, ROBO3, HROB, CPNE6, MRPL9, DAB1, AP2M1, MAP1LC3A, LCN8, AMN1, MOGAT3, OSBP2, KRTAP4-12, PDE9A, WNT3A, RAI2, CD79A, SLC26A11, COL14A1, ELOF1, CTAGE4, SS18, UNC13B, DPCD, FCHSD2, ZFP41, TPSG1, DMWD, C11orf87, DERL2, GFUS, HAP1, TRIM41, ASPSCR1, THEM5, CFAP107, GPR150, TSPAN10, RRM2, S100A5, SMAD5, MOB1B, UGT3A1, TMPRSS6, KRTAP1-3, ZNF18, SART3, VWCE, EFNA1, C19orf25, BRF1, RNF123, VASH1, FAM219B, TOR2A, GYPE, CEP41, TUSC2, CYP17A1, FGF4, NID2, ZNF232, TSPO2, MARVELD2, FOXO4, TAT, UPK3B, PINK1, KCTD2, B3GNT7, NFKBIE, PBDC1, GLI4, FOXH1, C13orf46, AMN, LAMA3, CCM2L, LIPE, MUSK, TMEM145, SHD, ASTE1, SEC14L3, GGA1, CHCHD5, TDRD1, OTOS, CSDE1, SLC34A1, ANKDD1A, CUTC, CHPT1, HAMP, FGF3, STRC, FAM185A, PRB3, BTBD7, CCDC78, MOGS, TLCD3B, GALK2, TSNARE1, ST6GALNAC4, DCLRE1C, BRD4, RNASE13, PTH2, ACOT11, ADRA1A, BRD3, PPDPF, LOC102724652, TNFRSF14, TTLL8, NLRC3, NPM2, ALOXE3, MCM9, GUK1, GAST, EIF2S2, PRB1, ETNK2, KRT85, RBPMS, RANBP10, ORMDL3, ACE, HPS1, SFTPA2, WDR93, TBCC, HEPACAM2, DUX4, ITPRID1, MAN2B2, PSMC3IP, COQ5, LALBA, MS4A18, C11orf42, RUSC1, MXI1, TGM2, LYSMD1, PPA2, VILL, SESTD1, PPIA, ZNF843, SLC35A3, AXL, TFF1, FBXO9, OR11A1, GIN1, ZNF274, R3HDM4, ZNF574, PCDHGA7, TSEN54, MAP2K7, PNLIPRP1, POU3F1, STK11, ISCA1, PSMA7, ERICH4, FAM117A, SMIM35, SH3BP4, INTS8, PNP, ACSL6, ZMYM5, PPP2R5B, AQP7, ELFN2, MMP28, TMEM212, DET1, PRICKLE1, ATP6V0C, DNAL4, LGALS3BP, CDKL1, PRAME, PFDN6, RTBDN, TMOD1, VSIG10L2, ANGPT4, CDC14C, CHRFAM7A, ZNF578, DEFB4A, EPHX3, FIBCD1, JUND, HAPLN2, PUS10, AIF1, TMEM151A, TMEM125, TAAR5, FAM120A, MYG1, VTI1B, MOS, CHMP7, GPATCH2L, SAP18, ATOSB, CEACAM19, DCAF12L2, OR10G9, CCDC191, STRADB, SCGB1A1, NAP1L1, OR10AC1, NLGN2, ASCC2, WDR18, YIPF2, RNH1, CLHC1, TGFA, KCND3, TMPRSS9, FBLN1, SPINK7, GIPR, OPN4, HTR1B, ARHGEF15, NYAP1, ZNF569, PRRG2, ADIPOR1, OXT, ITLN1, LCE1C, ZER1, AKAP9, FUZ, MATN2, ZNF45, VIT, GPR78, SLC38A5, CA6, UBL7, PKD2L1, SBK2, AKT1, CABP5, GSPT1, ECSIT, MPP1, NSMCE3, RANBP2, DNAJB2, GLRX2, SLC6A9, SMOC1, TBKBP1, SALL3, ISLR, GLIS1, OR2AG2, ATP11A, ZNF532, NCAM2, FBRS, SYCP1, MAGEE1, KCTD19, NCOA3, MYOF, HMCN2, CRLF1, SLC23A2, GPR45, RET, ZNF709, ZNF774, GPR88, LMTK1, NIP7, INHBC, CYB5R3, HYDIN, FRMD1, TAF1, SFT2D1, MAIP1, LRRN2, C15orf62, MMP19, YJEFN3, LTK, CARHSP1, PRKAB1, GRIN2C, PGM3, SAMD4A, SLC35B3, TMEM82, RAD23A, SMIM5, MYOG, ASB10, ZNF562, CNTNAP1, ZNF329, SAMD11, MUC2, NUDT17, ADGRL2, FIS1, RHCE, STARD3, GALR3, KLHDC8A, SLC17A7, GPC3, PLCH2, LEMD2, SEZ6L2, GSK3A, LRRC26, SSC4D, PCDHGC4, RBM38, CRLF2, ZNF713, WDR90, PARG, HMGB4, USP17L25, PPP1R13B, TMEM86B, GPR37L1, SLC6A5, PSD4, CPXM1, FOXE3, ZNF841, YTHDC1, ANKRD9, CHFR, REEP1, CCS, RAB2B, SLC22A11, UNCX, SH2D5, ANKRD33, MMRN2, MISP3, BCL2L15, OTP, NRSN2, PRKAG3, CLPS, ATP1A3, RPRD2, HBM, MICAL2, WSCD2, PHOSPHO1, CIMAP3, MALSU1, HMG20A, ANTXRL, CDH24, PITX3, MAP2K5, CNPY1, PLEK2, MAPK8IP2, IAPP, PEF1, BEST3, ACTL7A, SELENOI, SYNJ2, RNF223, FAM120AOS, ABO, KRT33A, MAPK1IP1L, SLC48A1, WIPF3, SLC35H1, JADE3, THTPA, SPRR2F, RBBP6, NPPA, CDK5R2, HMHB1, SSX3, ATP6V1G2, ATXN7L2, GOLGA6L7, YBX3, TIPRL, TPTE2, SLC5A6, SLC12A5, PRKAG1, BORCS8, RILP, ZKSCAN5, SHARPIN, WIPI2, DDX25, TMSB10, CLCN1, BCAS4, SUPT20HL1, WNT4, SH3GL1, MOCOS, GNA12, METTL6, UQCR10, LYL1, EIF5AL1, CD81, USP17L2, DFFB, UTF1, TRIP11, SNCA, SLC25A39, KRTAP1-4, SVIL, NDUFAF1, PIM1, SPRR1A, GTPBP6, CSRNP2, POLR2J2, UCP3, NELL1, IL17REL, PCBP3, ZNF99, SELENOP, NKX2-3, CORT, FYRD1, KRABD5, TPM3, FGF1, TXNRD2, UMAD1, ALG10, DPRX, MYMK, OR10G8, SIAH2, GFRA3, LTN1, MMACHC, GYPC, PLAAT5, HK1, ARFRP1, PRR21, C8orf58, LTBP4, CARM1, SLC28A1, MAVS, IQGAP2, UBALD1, CT47A11, ASIC4, SHISA4, APBA3, SPRR2D, DXO, SLC38A1, SCGB2B2, STARD9, PORCN, SHFL, SLC1A5, CNOT3, LENG8, ZNF699, PRLHR, NCAPH, DIABLO, CEBPZOS, SNX22, PRAP1, PRDM16, TOMM20L, MDFI, MED24, HDAC5, COL11A2, CACYBP, MED27, POM121L12, TUBA3D, RBM12B, MSI2, HCRTR1, INTS6L, MORF4L2, ISLR2, BCL2L1, ABHD18, DHFR2, CA1, P2RX2, RBM44, EVPL, ACR, NR0B1, YBX1, BSG, RLBP1, BRF2, PRRC2B, TLE1, SSTR3, CLCNKA, KIRREL3, OTOA, SLC22A8, ALOX15B, ACTL6B, ZNF155, UBE2V1, FLNC, ZNF416, HSPG2, SMIM15, FOXB1, ALG14, FOXA3, GFOD2, ABCC4, NKIRAS2, FOXP4, TACR2, PRDX2, GCFC2, UBB, TMEM184C, MUC4, THAP6, DUSP4, MEX3D, BABAM1, FAM180A, SCARA3, SLC4A1, IFNL2, TROAP, WASF2, KRTAP5-2, SIKE1, MRC2, REXO1, KBTBD13, MAGED4B, IGSF1, ASPHD1, COX6B2, CCDC171, KRT39, HMG20B, SLC7A6OS, MROH1, NPB, LCE1D, ADCK2, MDGA1, ENOX1, DCT, PPP1R16B, ST14, NFKBIL1, ZNF671, HAGH, CNGB1, CERS3, DARS2, RNF180, AMFR, AGO2, ACHE, TMEM95, PRAC2, PALM3, IL40, ITSN1, MUC5AC, COX17, EMILIN1, TAAR2, DYRK1B, CCDC33, FZD9, TTC28, MOG, CIMAP1D, TPGS2, SV2A, TMEM231, PNMA5, UCKL1, SLC18A3, SLC6A8, CYTIP, TBC1D7, CRACR2A, BBOF1, KRT7, KTI12, TVP23C, ZNF417, KIR2DL4, PIPOX, SVEP1, RBMS2, NAT10, DTNA, ZNF211, EMILIN3, PAX9, LRRC72, CCDC177, SRRM3, MFSD2B, LRRC10, LRRIQ3, CPLX2, LRRC45, PLA2G4C, LYNX1, PTGDS, CDX1, PRRT1, ATP2B3, TFDP2, CTXN1, UBA52, LMAN2L, RAB3IL1, GPSM1, PLEKHG5, DBF4B, PALD1, UROD, EPB42, TESC, DMTN, EYS, FLT4, TTC4, EYA1, CENPVL1, KLF16, NES, SIAH1, A4GALT, PNPO, ADAM33, NSG2, SERPINA6, GJC2, FAM229A, MSH6, LARGE2, ZNF680, PPFIA1, PAQR8, SCART1, KDM8, ANKRD17, IGF2, CBX7, SHISA8, DPEP3, CATSPERZ, C2CD4C, SLC6A17, VWA5A, HDGFL2, IGSF9, CHMP6, LRP6, ACP2, CMA1, SFXN5, GTF3C5, TRIM3, CROT, LTA, SEC22A, SSC5D, PFKL, NUDT10, PCDHA7, SLC50A1, RASL10B, ASCL5, RMND5A, SLC43A1, IGF2BP2, RSPH14, CASTOR2, RNF10, ZSCAN29, OR2W3, HMBS, GET4, LDB3, ERP44, CTTNBP2NL, KIR3DL2, TRIM10, SLC39A6, SPTAN1, ACBD7, NHLH2, PIAS3, CACNA1C, SREBF1, GATA1, ASAH2, CATSPERG, LIN9, SMARCA5, BAG1, AHSP, PLCD3, GTF2E2, YIPF3, DCAF10, IL16, WDPCP, FBXL6, CRYBG1, SIGLEC15, TXNDC12, SLC7A5, SLC6A3, RALBP1, SYNRG, SRARP, ARHGEF10, METTL14, SLC34A3, HDGF, CISH, PACRG, MEF2D, PDZRN3, FAM209B, CDC42EP5, S100PBP, KANK2, RUNDC3A, KANK3, APOE, NEDD4L, UTS2R, ATP10B, TEAD1, SECISBP2L, DUXA, PCIF1, ZNF564, KLHL38, ST13, ADAMTS7, KIRREL2, RNF187, SYT15, ZNF430, ANK1, TXNDC2, DUSP8, CD247, TRIM58, LHB

Column: 41598_2023_37606_MOESM7_ESM.xlsx-Yellow-geneSymbol
Caption: Supplementary Information 7
Genes (730): SF3B6, EMC2, BCL2L13, TMEM167A, LY96, RMI1, NFAT5, IDH1, SCRN3, ACTR3, CSNK2A1, IER5, ERBIN, PHF20L1, GCA, DERA, RAB3GAP2, NMRK1, MED13L, PPP1R3B, LMO2, GCH1, HECA, UBASH3B, SEC24B, CLK1, RNF13, PRDM10, PAN3, POMP, NFKBIZ, RAD54L2, DOCK4, C1D, KPNA4, KDELR1, INSIG2, RILPL2, TENT2, CDC73, CANX, TIPARP, IVNS1ABP, PJA2, DDX60L, ITPRID2, CCDC28A, CUL3, WDFY1, TDP2, AQP9, PQBP1, STAM2, IFNGR1, IRAK4, KIF1B, FMR1, USP38, ST8SIA4, MSL1, EMSY, STARD3NL, LRIF1, SUSD6, PLCG2, RNF138, AZI2, TLR2, MMUT, CERT1, HNRNPH2, IFRD1, C1GALT1, CNEP1R1, FAM234A, SQOR, F5, GPD2, ERI1, AGTPBP1, PAPOLG, NPIPA5, F2RL1, SNTB2, IQSEC1, RP2, NMI, PIK3C3, DCPH1, ARMC8, ATG12, ZNF468, AIM2, DNAJB6, DRAM1, EXOC8, MBD4, ZNF441, STK4, ARLN, RAB5IF, SAT1, RNF146, IL1B, BBS10, ZNF579, PPM1D, CCPG1, FBXL3, CHIC2, RNF26, G0S2, PPP2R3C, SEL1L, PPARD, DEGS1, STEAP4, USP15, PRR12, CASP5, GNA13, BCL2L12, AFTPH, CCDC186, ARL8B, RAC1, CUL4B, RAB3IP, ACADVL, EMB, SF3A2, CASP4, CTR9, CHSY1, NAB1, YPEL5, EMP1, PGP, SETX, FOXN2, GNB4, H3-3B, CCNT2, NFIL3, USP25, DNAJA1, MOB4, RPS6KA3, ZNF24, USP9X, MAK, EIF5A, TFEC, PLEKHA2, SPG11, YME1L1, PHF2, RTN4, PTPN23, WSB1, SH3GLB1, DRC8, SRGN, CLIC5, LY75, NPIPA8, TMEM123, LATS2, ZNF776, SP3, NCF2, CDC40, CD59, INTS1, EAPP, FASN, UBE2J1, RNF126, CNIH4, NUMB, RBMS1, PI4K2B, UBE2A, MAN1A1, SKAP2, DUSP1, E2F3, SRPK1, DEK, MTPN, SKIL, RBM7, CDK5R1, JMJD8, CPEB3, LYPLA1, HINT3, S100A9, CS, CAND1, DR1, KMT2C, SPPL2A, PSMD6, SHOC2, ERO1A, NUP58, FBXL5, S100A8, CERS5, S100A12, SLC12A6, FPGS, PAFAH1B1, CMTM6, EPC2, DYRK1A, VTA1, GMFG, PNISR, HMGB2, ZNF223, CRTC1, KCNE3, TPK1, DNAJB14, SLC37A3, ABHD3, LIN54, COPB1, ASAH1, ZBTB34, B2M, FAM32A, CREB1, ITPRIPL2, DYNLT1, NSUN7, FLI1, TRIB1, CYRIB, FAS, KBTBD7, NT5C3A, NR3C1, TOR1A, CHMP1B, UGP2, RCOR1, ZNF281, ZC3HAV1, BLOC1S2, DIP2B, LMBRD1, TANK, DOCK11, GALNT3, HRH1, PPP1R3D, TOPORS, NPIPA2, MOSPD2, UBXN2B, PDGFC, CHORDC1, CNOT8, KDM3A, PRCP, ACSL3, RGS19, N4BP2L2, IL18RAP, VPS54, ZNF117, MPZL2, RAP2C, NSMAF, GPAT3, NDUFB3, JKAMP, CD44, PPP1R12A, SLC35E2B, DDIAS, XRCC4, ZNF148, HSF1, PPP4R2, SNX16, CHD7, SCAF11, SRBD1, TMEM59, C1GALT1C1, TTC7A, RAB14, HS3ST3B1, BST1, MTMR4, ARRDC3, LLPH, STAT5B, ARHGAP18, CHMP5, ELK4, SMCHD1, RGS18, SDHAF3, WDR5B, SELENOT, CCDC121, MFAP1, TRIQK, RNF144B, WDR33, ABI1, EVI2A, GGNBP2, LBR, DCP1A, RRM2B, IL1RAP, IQGAP1, SIRPA, HDAC4, MFF, CHMP2B, FYB1, PELI1, TOX4, RBM5, MBOAT1, TMEM167B, TLR1, WBP4, PMAIP1, SLF1, GALNT7, SLC71A1, SMAD1, GOLGA6L9, LAMTOR3, HIF1A, HSBP1, ATP6V1C1, CLEC4D, LXN, TPD52L2, BTBD10, ZEB1, LYST, ITPR2, NOD2, MAP3K5, TUBB, PLA2G6, NABP1, OSBPL11, ZNF200, DAPP1, FEM1C, FRYL, ZNG1E, TVP23B, CARD6, ZNF20, RBM6, ADM, CEP43, RAB8B, WASHC1, HNRNPL, SLC35A2, RGS2, RNF149, COPA, CPEB4, WDR47, HHEX, KANTR, TBK1, ELMOD2, C9orf72, PIK3CA, GLRX, KIFC2, PGM2, CAPZA1, TIAM2, DDX3X, STK38L, OSBPL8, PURB, SAP30L, DNAJA2, SPTY2D1, RLF, GCNA, CDK17, RPAP1, PDS5B, TOR1AIP1, KLF5, GOLGA8R, ARID5B, TMX4, MEF2A, ZDHHC17, RNF141, XRN1, VMP1, DICER1, VPS13B, GMCL1, CDC50A, ARMC6, ARK2N, GOLGA5, C5orf15, CEP135, MNDA, SMIM14, LYRM1, ERGIC2, SLC38A7, QTMAN, PTPN12, TP53BP2, SLC25A30, VPS4B, NBN, SERINC1, ZNF267, BOD1L1, SLC38A6, STXBP5, MIER1, SNRK, NCOA7, JAK2, ATP13A3, TMEM260, SAMD8, RNF2, FBXO33, POLD3, MTHFD2, VCPIP1, DENND1B, KDM6A, PUS3, PTGS2, SRSF1, NAMPT, ING3, SCLT1, MSL2, WSB2, DPH3, PIGB, RAB10, TBC1D15, MCL1, SPTSSA, HK2, LONRF1, EID3, BCL6, BRD8, DDI2, NUP153, ARB2A, TRMT1L, CHMP3, DPYD, GTF2B, STXBP3, FAM217B, PHIP, NFKBIA, CDS2, FCGR3A, MTMR14, ORC4, RAB21, EVA1C, SNX6, UBR1, ZNF580, SGMS1, IRAG2, MAP2K6, BRCA1, PHTF1, KLHL2, PCYT2, KCNJ2, DCP2, RBMXL1, GNG10, RICTOR, P2RY14, SAMTOR, KIF5B, CLIP1, FOXN3, TGFBR2, RAB31, SNX19, RNF111, EXOC1, HSDL2, TAF12, GPBP1, SLU7, RSF1, BNIP2, CEBPB, BCLAF3, ATRX, SIMC1, FBXO30, CASP1, TLR4, BLZF1, THAP5, PROK2, MMADHC, TM6SF1, BACH1, GDI2, FRMD4B, RB1CC1, WDR44, RNASEL, HIP1, RASA2, TET2, CDV3, CD164, ALOX5, LAPTM4A, TXN, HMGCR, SGTB, PAK2, MARCKS, RCBTB1, NUP50, PAG1, TLK1, RNF145, DHRS9, SLC35F5, B3GNT5, AKTIP, VAV3, RC3H1, TASL, STK17B, ATG3, ARHGAP35, PPP2CA, KLLN, ARPC3, JMJD1C, CCDC93, XRCC5, ZNF674, PPID, METTL26, ZFR, NCOA1, TXNIP, DRAM2, SEC23A, DYNC1LI1, HNRNPH3, SPTLC1, ZBED6, BCL2A1, H2AC6, ITM2B, PICALM, RC3H2, RASA4, PNKP, ZFP36L1, IRAK2, EIF3B, UIMC1, SMNDC1, UBE2W, RAD21, SNX13, CEP170, ARAP2, ZNF497, TSNAX, CDIP1, CPEB2, PRRC2C, MITD1, PNRC1, KBTBD2, PIP4P2, ITGAM, ARFIP1, KRCC1, HEATR5B, RAP1A, RESF1, CHUK, NIBAN1, CEPT1, PTP4A1, EXOC6, TMEM126B, RAB11A, CCDC61, OTUD1, STX3, B4GALT4, TIGAR, ACAP3, ROCK1, USF3, CLEC4A, TNPO1, SLA, HYCC2, ENO3, RSBN1L, KCMF1, PPP1R15B, CXCR2, MINDY3, TAB2, MTMR10, CEP162, PPP2R2A, WASHC4, ANKRD12, SCYL3, TRIP4, FAM241A, UBLCP1, ATG4A, PTEN, CPD, KIN, RAF1, MTMR6, PPM1B, VAPA, CXCL10, SERINC3, PTPRC, NFATC3, USP8, CDC5L, MT-ND5, FPGT, CHCHD7, FAM8A1, CAPZA2, RPGR, XIAP, FGR, UBE2D3, UBE4A, EXOSC6, C18orf32, ARHGAP15, BAZ1A, ZFC3H1, AKR1C3, MYLIP, SLC40A1, NPIPB2, DFFA, OSER1, RNFT1, DDIT3, SLC39A4, GPBP1L1, NXT2, CLIC1, SRGAP2B, RALB, SLC38A2, SELENOF, FCHO2, ATP6V1A, RAB5A, NADK2, SLC31A2, MYL12A, TAF7, CSNK1G1, STX12, PHACTR2, DAAM1, FAR1, RUNDC1, SLCO3A1, SPAST, NUFIP2, BCL2L11, UBQLN2, PLEK, ZNF638, FAM199X, SPOPL, ACTR10, RCBTB2, SRPK2, RAB1A, ZNF350, DENND5A, PLEKHF2, RLIM, TPR, OGFRL1, ARL5B, MCMBP, CPT1A, CARD16, MED13, SAMD9

Column: 41598_2023_37606_MOESM7_ESM.xlsx-Red-geneSymbol
Caption: Supplementary Information 7
Genes (275): PHACTR1, RIGI, ELF4, NOD1, REC8, STAT2, C2CD3, MOV10, BTN3A1, TREX1, HTRA1, TMEM229B, DRAP1, TOR1B, VAMP5, MICA, SAMHD1, VSIG10L, IRF9, CPT1B, TRIM14, ADPRH, GBP5, SP100, TIMM10, IFIT5, BTN2A2, LGALS9C, IFI27, IFI6, DDX60, CCDC194, APOL4, SIGLEC1, IFIT3, HERC6, CYP2J2, RUFY4, MRPL44, RBM43, SAMD9L, EIF3L, HESX1, TTC21A, APOL6, TRIM22, SASH3, OAS1, WFDC3, LY6E, RALGDS, ISG15, SCO2, FGD3, EEF2, CHP1, FGGY, PPP2R5C, MT1B, MAD2L1BP, PARP11, ZNF224, RNF213, PSME3IP1, IFIH1, ZBP1, ASPRV1, JUP, GBP3, PTPRU, CCR1, HEXD, CMPK2, SERTAD1, ZCCHC2, MX2, MATCAP1, IFI44L, DHX58, TDRD7, MLKL, TRIM56, RNF135, ACOT9, IFITM1, UBA7, APOBEC3G, MLLT6, KIAA1958, GALM, KCTD14, KLHDC7B, EIF2AK2, RTP4, BATF2, EIF4EBP2, RBM20, PSME1, IL15RA, SIGLEC16, RGCC, MOB3C, KIAA0319L, GADD45B, IFIT2, TLR3, PRDX5, EPG5, RSAD2, AGRN, HELZ2, PTOV1, PARP12, TRANK1, PNPT1, GRAMD1B, SLC25A28, ETV7, CYBRD1, RIPK3, LAMP3, KPNB1, UBQLNL, RTCB, BST2, CCDC97, MT1F, GPKOW, DEFB1, IFI16, TRAFD1, TRIM26, TGM1, STAT1, RGL1, TRIM34, NHLRC4, SPATA13, RUBCN, ADPRS, PML, MT1A, TRIM38, C14orf93, UNC93B1, OAZ1, NTNG2, MX1, NUP205, H3-7, NUB1, MR1, RIPK1, LGALS9, PRKD2, D2HGDH, PSMB9, PSMB8, SPNS3, PHF11, GTPBP1, DTNBP1, GGA3, NEU1, PCBP2, CACNA1A, HERC5, PLSCR1, RNF31, TENT5A, APOL1, MT2A, TEP1, TICAM1, SYTL3, IRF7, PARP14, SMTNL1, XAF1, FBXO6, CMTR1, RAB29, EXOC3L1, APOBEC3B, NUDT3, MT1HL1, CCNK, CGAS, P2RY6, AMBRA1, NAGK, SP140L, CLC, PHF1, USP18, NKD1, TRIM5, TAP1, IFITM3, TMEM268, AP2S1, SLC49A3, UBE2L6, PPM1K, HSH2D, SLC3A2, GPSM2, GIMAP4, SPATS2L, PTPRA, IFI44, IL2RG, ABTB2, GBP4, GBP1, MOB2, STOML1, RFLNB, MPST, ISG20, CXCR3, HES4, CD302, LYSMD2, TFG, IGFLR1, FANCA, CIMAP1B, TAP2, OTOF, TRIM6, CD300A, IFIT1, SP140, KPTN, ZFYVE26, TCN2, IFI35, USP42, OAS2, GTPBP2, CAMK1D, SLC27A3, ZNF684, SPTLC2, LAP3, ANKFY1, OASL, EPSTI1, C11orf68, OAS3, APOL2, ELF1, SOCS1, BBX, MICB, DTX3L, GSDMD, CREB3L2, PRKAG2, CYSLTR1, PARP10, TMEM62, NFE2L1, ADAR, ATF3, MVB12A, CCL2, TRAF6, PARP9, SP110, RHBDF2, HSPB9, IER2, TUFT1

Column: 41598_2023_37606_MOESM7_ESM.xlsx-Purple-geneSymbol
Caption: Supplementary Information 7
Genes (104): NPIPB11, BMP8B, EOLA1, TSGA10IP, TACC1, GJD4, KCNT1, NPFF, SLC19A3, MPV17L, ANKLE2, ATP6V0A1, GLTPD2, LEPR, CSRP2, POGZ, IGSF9B, EXO1, GCLM, STMP1, MDH1B, CTNS, UNC80, ASB3, SMG5, PPIAL4G, NCOR1, EXOC7, SLC25A16, CIC, RNF170, AMZ1, NBPF10, CNBP, SART1, PRSS16, LAT2, H3C12, PHF8, SLC16A12, DENND3, XRCC3, TLK2, ANKRD45, MYO1C, CCZ1, BRD7, ZMYND8, RDM1, ABCA9, NPL, ILDR1, PATJ, MRPL57, DGKD, POU2F1, PDZD7, CTSL, TRIM11, PTK2B, FBXO42, TRAPPC3L, GNL3L, KRT18, NPLOC4, MDM4, FUT6, IKZF1, VHL, SVOP, RAPGEF3, BAGE4, RNF216, KRABD2, MRPS16, SLFN5, TRDMT1, ALPK1, ZNF526, CELF2, OGA, ZNF763, KLF17, LAMA5, CDC7, MNT, CCNQ, ZBTB43, RINL, SHROOM4, SGSM2, DENR, SLX4IP, ILDR2, DUSP11, TRMT44, BBS5, EPS15, KMT2D, RNF166, TIPE1, INKA1, PSMD10, CCDC88B

Column: 41598_2023_37606_MOESM7_ESM.xlsx-Pink-geneSymbol
Caption: Supplementary Information 7
Genes (212): OXLD1, MBD6, OLA1, RPS5, EIF3I, PLCG1, MDFIC, PCNT, MRPL54, PDCL3, OSBPL2, MRPL21, ELP6, ALPP, EXOSC7, SLC25A3, UQCC3, RPL14, NUCB1, RPL8, ENTR1, FBL, DCTPP1, EEF1G, RPL10, PTPMT1, NACA, BZW2, OCIAD2, BOLA2B, TOMM6, RPL22, OXA1L, RPS8, RPL13A, TBC1D4, CMC4, MIPEP, PSMB7, NACA2, SF3B5, EMC4, HADH, RPL3, SLC27A5, RPS25, RPL7A, AGMAT, NUP43, ITPA, POLE3, C12orf57, NSMCE4A, TRAT1, SNX5, SFT2D3, NME2, NDUFS3, ZNF395, RACK1, NDUFB8, ANAPC11, HACD2, EIF3K, RPL13, TXNL4A, ADNP, RPS11, NDUFA13, SEMA4B, PRKAR1A, CENPX, RPL10A, RPS19, MBIP, RPL10L, SNURF, RPSA2, COPRS, MRPL46, TMEM223, SFTPC, RPS3, RPS9, ABHD14B, TRMT112, CTSF, NDUFC1, VAMP8, ECI1, RPS13, HMGA1, CD3D, ARID5A, ACTR1B, PEX11B, SIVA1, COPS9, UQCC5, UCHL3, MCUB, NDUFA7, SDHAF1, RSL1D1, MPG, UQCC2, MTERF3, METTL23, ACBD6, TEX10, COX4I1, MFNG, EIF3E, PIN1, NOP53, CCDC167, BOLA2, HNRNPA1L2, USE1, MRPS15, PPIAL4A, MRPL27, SPAG16, RPL23A, RPL19, RPL6, ALG8, HINT2, HACL1, TTC19, H4C2, MRPL14, MTLN, PRDX4, RPL29, EIF4A1, FUOM, EIF3F, MRPL58, MRPL45, PNKD, MRPS24, NDUFAF2, RPL24, PABPC4, RPL38, RPS19BP1, RPL18, PHB2, NFE2, MZT2B, NME3, EEF1B2, EIF3H, RPL36, RPL4, MRPS27, EBP, RPS28, NDUFA11, RPL15, RPS27A, SLC25A5, TMEM258, ACTN1, N4BP1, PSMG4, RPL37, KMT2B, PHF14, FANCE, EEF1A1, MRPL11, RPS20, PTDSS1, GPR183, NME1, ITM2A, RPLP2, C1QBP, ALKBH7, CAMK2D, SYNPO, NDUFB10, RPS23, SLC2A4RG, MRPL24, MROH6, CEACAM1, RPS15, FXN, LFNG, RPLP0, ADK, MICOS13, RPS16, RPL12, FASTKD2, DNPH1, RPL18A, ATF7IP2, EIF2D, MRPL34, MRPL20, SELENOH, ARRB2, RPL5, HP1BP3, SLC25A6, RPLP1, PSMG3, HIKESHI

Column: 41598_2023_37606_MOESM7_ESM.xlsx-MidnightBlue-geneSymbol
Caption: Supplementary Information 7
Genes (40): CEACAM8, TARM1, CEBPE, MMP8, BPI, PGLYRP1, PRRT4, STBD1, ELANE, SPNS2, BEX1, STOX2, PRTN3, LCN2, TCN1, ABCA13, CEACAM6, OLFM4, CHIT1, CEACAM7, CTSG, MYB, ICA1, CD24, AZU1, CRISP2, OLR1, RAB13, LTF, INHBA, DEFA3, ATP2C2, MS4A3, IQGAP3, NNMT, DEFA4, HYAL3, CPNE3, RAB44, CAMP

Column: 41598_2023_37606_MOESM7_ESM.xlsx-Magenta-geneSymbol
Caption: Supplementary Information 7
Genes (167): GNG11, TUBB1, C1orf198, ESAM, RNF208, MT-ND6, CTSA, FTH1, APP, TPM4, AKAP19, PDE2A, GP9, TNNC2, SLA2, TUBA3C, CNN1, PARVB, CALD1, CTDSPL, PTGIR, ALOX12, PDGFA, DIPK1B, TIMP1, DAP, SH3BGRL2, VIL1, HGD, CALM3, MPIG6B, LMNA, LY6G6F, GFI1B, TMEM185A, PLAAT1, SPOCD1, EGFL7, ST3GAL3, MPL, SPARC, LAMTOR1, ELOVL7, PDLIM1, SYTL4, TSC22D1, ITGB5, FKBP1B, TAGLN2, F2RL3, CFAP161, MFAP3L, ILK, LIMS1, NRGN, PPBP, CAVIN2, BMP6, ITGA2B, TSPAN33, TGFB1I1, PROS1, PF4, TUBB4B, MAGIX, PARD3, GP6, BEX3, UBL4A, SLC6A4, TST, AQP10, GUCY1B1, MAP1A, PCYT1B, PPP1R14A, SIAE, MYLK, PDE5A, SLC24A3, YWHAH, EGF, PLA2G12A, TSPAN9, MGAT4B, GUCY1A1, NT5M, CDC14B, PTGS1, ABHD4, P2RY12, AGPAT1, ABLIM3, ARHGAP6, FRMD3, BBLN, SPINT2, EHD3, PRKAR2B, ENDOD1, MGLL, TBXA2R, TMEM40, MYL9, FTHL17, RHOBTB1, CETP, GP1BB, YIF1B, TFPI, SELP, PKM, FSTL1, F13A1, DENND2C, MMRN1, CTTN, TPM1, THBS1, TREML1, GAS2L1, ACSBG1, VCL, CLDN5, C19orf33, FAH, GPX4, DNM3, RAB27B, PLTP, CYB5R1, CLEC1B, CMTM5, TAX1BP3, CD151, SLC39A3, ITGB3, OST4, ZNF185, PLOD2, PCSK6, VWF, LTBP1, MSN, PTCRA, SPTB, LAPTM4B, CLU, SLC10A3, SAMD14, LGALS12, MTURN, RTN2, ABCC3, STON2, TTC7B, SH3TC2, SMOX, MITF, PLXNB3, LIPH, ACRBP, TUBA8, GPX1, TAL1, CALML3, INAFM2

Column: 41598_2023_37606_MOESM7_ESM.xlsx-LightCyan-geneSymbol
Caption: Supplementary Information 7
Genes (30): TK1, H4C12, H2AC14, FANCI, H4C11, H4C13, H4C15, H2AC12, H2AC13, H4C1, H2AC16, H4C6, H1-4, H3C15, CDC45, BIRC5, H3C7, DIAPH3, H2AC4, H3C8, H3C4, H1-5, DYNC2I2, CDT1, H3C2, H2AC17, H4C4, H4C9, H3C11, H2AC15

Column: 41598_2023_37606_MOESM5_ESM.xlsx-PART_heat_cmap-Unnamed_0
Caption: Supplementary Information 5
Genes (513): HERC6, MYCL, GMPPB, TGM2, OR1S1, LOC100996701, CDKN1C, ZCCHC18, GALM, ARG1, MOSPD1, BTNL3, SLC14A1, S100A9, VCAN, ZAN, CLEC4D, SLC51A, IGF2BP2, RPL41, PITHD1, IFI27, FBXO30, IFI6, OAS2, ACY3, ASCC2, SLPI, MYL6, HMGB4, CCL2, C1QB, CST7, TMSB15A, ADD2, HID1, PSMA6, ADA2, SMTNL1, KIR2DL4, STAT1, STOM, NDUFS4, CRISPLD2, DEFA3, SLC22A4, CCR1, CXCR6, PFDN4, UBE2L6, LNX2, IGF2, FECH, CHMP5, BEX1, PARP10, IL2RB, UBXN6, TXN, HLA-DRA, ESPN, SSX3, KIRREL3, TENM1, CHSY1, RAB3IL1, TMEM126B, HIGD2B, COX7B, RPL23, BAALC, ANXA3, PAGE2B, G0S2, PLA2G7, TBCEL, SPA17, OLFM4, KLC3, EPS8, LGR6, SDF2L1, SOX6, PGM2L1, ACSL4, TMEM51, NAIP, STPG3, IL18RAP, RPS27L, GLRX5, IL1R2, GPR146, C13orf46, COPS2, RTN3, CTNNAL1, ZAR1L, PARP9, COL11A2, DBI, SLC26A8, S100A12, MAPK4, OTOA, GRB10, CRYM, TMOD1, DNAJA4, GMPR, MPEG1, C1QA, BCL6, GDF15, NCOA4, CD177, ATP2C1, EVI2A, TTLL8, TNS1, HBZ, IL17REL, ARFRP1, CLIC3, EPB42, IL1R1, RPL31, CEACAM6, OR10A4, MPP1, KCNQ3, CECR2, PID1, ODAD4, SCN9A, ADCY3, MCEMP1, RSAD2, FAM131C, RNF11, PARP14, CPVL, MOV10, CEP104, IFI35, TRAK2, TGFBI, LTF, ZNF578, SIAH2, DCAF12, HBG1, TAP1, DPCD, GADD45A, RSL24D1, SOCS3, PSMC6, HES4, HBQ1, ELMOD3, SLC22A11, CD274, OSM, RPS3A, ZCCHC2, MGAM, MAOA, SLC6A8, MRPL47, CYSTM1, IL4I1, ASPSCR1, UBB, TUBB2A, CX3CR1, MS4A14, HAUS1, CD69, CSF1R, BAG1, MADCAM1, JUP, PAGE2, SMR3A, GPAT2, EEF1E1, GPR20, RPL34, GPBAR1, LAP3, RGL4, DPM2, RBX1, IFI44L, LALBA, SLC25A39, KLF8, RNASE2, SORBS3, HMBS, NES, CR1, PFKFB3, FAXDC2, GBP3, OTOF, OR2W3, PDK4, UBQLNL, TLCD4, HPR, SIAH1, MAP4K5, DPYS, IFIT3, TNNT1, EIF2AK2, CSTA, RHCE, ITGB3, DRC8, USP18, KLHL2, RPL39, MS4A4A, AHSP, LGALS2, BMX, TSPAN5, KLF1, GOLGA4, KRT1, CXCR3, CENPN, GPR78, MSR1, TFAP2A, GPR162, COXFA4, RIPOR3, SLC6A19, MS4A3, TRIM10, ACSL1, SLC40A1, PRIMA1, ERVMER34-1, RPL17, ARL4A, COX7C, HTRA1, CR1L, FNBP1L, B3GNT5, SNRPG, LRCOL1, NYX, SNCA, FOLR3, DHX58, RPL22L1, PCOLCE2, BCL2A1, PGLYRP1, FBXO6, WNT4, PPBP, MYBPC3, STRADB, IGF1R, SELENOP, BIRC2, GYPC, NPC1L1, CD38, OLR1, ARHGEF10L, RPL9, DCT, CAPZA2, PPARGC1A, GPR88, TMEM272, ADAM21, PLSCR1, LRFN2, MIMS2, CARD9, CCR5, SCO2, TOMM7, ZNF112, XAF1, LAMA3, KLKB1, TNFAIP6, PDZK1IP1, PML, AZU1, UQCRQ, TENT5C, MRPS18C, GBP1, CACNA1E, SAMD9L, CMPK2, TMEM119, SPATS2L, TACSTD2, SRGN, MGAM2, RHAG, TRIM58, FFAR2, DCAF12L2, C21orf58, HAGH, P2RX2, DNM3, NDUFB1, KLHDC7B, PDIA4, VWCE, SESN3, VNN1, GYPA, HLA-DPA1, PRDX2, RPS7, ETV7, CLIC2, IRF7, LCN2, RPL26, COX16, RPS24, TFRC, PLEK2, PRTN3, GSPT1, SPATC1, KREMEN1, RPL21, BCL2L1, ZBP1, CPD, BPGM, GALNT14, LRRN3, DMTN, LY96, SLC4A1, TPT1, YBX3, ELAPOR1, SEC14L3, PRDM5, YOD1, TIMM8B, CNIH4, HERC5, KRTAP23-1, RIOK3, PBX1, MS4A7, MMRN1, CA1, NTNG2, ANKRD22, OASL, GNG10, RPIA, CCDC78, LY6E, PSMA4, OLAH, IFIT1, UPB1, CD24, P2RY14, SRRD, RPS27, ARG2, UQCRB, CRISP2, MYB, COMMD6, XRN1, MRC2, IL1RAP, CHIT1, UGCG, ANKRD33, CLEC10A, SELENBP1, CROT, BBOF1, APOL6, S100A8, ITM2C, HACE1, OAS1, IFIT5, IFIT2, VCF1, GCLC, HLA-DRB5, PPP1CB, INHBA, MCAT, DEFA4, BLVRB, DRC1, HLA-DRB1, ISG15, LSM3, PLAAT2, GNAQ, C5, PFDN5, PDCD10, NKX1-2, RETN, HP, MYL4, DDX60, HEMGN, DNAJB4, CNKSR1, ELANE, GBP5, IFIT1B, XKR3, SAMD14, TMA7, EPSTI1, CCN3, RTP4, FCGR1A, LAMP3, AGRN, RUNDC3A, FBXO7, KANK2, KRT31, HCRT, P2RY6, RNF182, TSPO2, IFI44, TSPAN32, TMCC2, GYPB, ZNF267, RBM38, CEACAM8, KAT2B, MKRN1, ALAS2, CORT, SIGLEC1, MX1, MMP8, IL18R1, MARCHF8, XK, PLOD2, VPS8, BPI, MXI1, CDK5RAP2, CKS2, OAS3, GABRP, RPL36A, OSBP2, BNIP3L, SERPING1, CTSG, RAB2B, ITLN1, SPINK2, OLFML2B, SPTB, KRTAP2-1, GPR42, ANXA1, SLC6A9, IL1RN, IFIH1, BATF2, IFITM1, CSGALNACT1, NDUFB3, PRUNE2, GMPR2, FFAR3, B3GNT2, NUDT4, RPGRIP1, CISD2, FGF13, MBNL1, ACSM5, S100P, TDRD9, AQP10, RPS15A, ADIPOR1, RPL7, ANK1, CMTM5
